Gene lists read by software from the paper's tables and supplementary files (Rummagene). Names were converted to human gene symbols, whatever the organism studied; row order is not kept.

Genes (12): KIF26B, COL10A1, MMP11, H3C13, CFD, THSD4, LRRTM1, ADRA1D, DKK2, CMTM5, PI16, PER1
Column: mmc1.docx-0-mRNAs
Caption: Supplementary material

Genes (5): ADRA1D, MMP11, COL10A1, DKK2, H3C13
Column: mmc1.docx-1-mRNAs
Caption: Supplementary material

Genes (6): MMP11, COL10A1, H3C13, DKK2, ACTB, ADRA1D
Column: mmc1.docx-2-Gene
Caption: Supplementary material

Paper: PMC6014062
